Paper: PMC13649711
Source: Rummagene, which extracts columns of genes from supplementary tables. Genes are given as human symbols even where the study used another organism, and not in the table's order.

Column: v1.xml-Table_1-Gene
Genes (5): PIK3CB IGF1 AKT2 IGFBP7 GAPDH
